Paper: PMC11368920 (part 2 of 2)
Source: Rummagene, which extracts columns of genes from supplementary tables. Genes are given as human symbols even where the study used another organism, and not in the table's order.

Column: 41431_2023_1326_MOESM8_ESM.xlsx-Sheet1-Unnamed_14
Genes (185): MYRF, BMAL1, IDH2, H1-5, SOCS1, CDC42EP2, PDLIM4, OTUB1, CCS, RAF1, ATG7, ALYREF, SLC22A5, SART1, RAC3, SOX9, SF1, FTH1, CDKN1B, TSPAN8, SQLE, PDK2, PARVB, SLC35A5, CSNK1D, PEX11A, DRAP1, HDAC10, ZFPL1, CLEC16A, PCYT2, SLC22A4, TAMM41, RAD50, CD69, ASPSCR1, MEN1, NFIL3, RTCB, CD164, TRABD, TSEN2, SCD, PLK2, KIF3A, IQGAP1, EFEMP2, YWHAH, EMP2, FEN1, GPS1, EEF1G, ABCG1, DCXR, RAB3IL1, GPX8, LYPLAL1, CRTC3, FADS1, BAD, VGLL4, SYVN1, TOM1, DPF2, APOLD1, SLC5A1, RFNG, SLC29A2, ALDOC, PACS1, EHBP1L1, ANPEP, HMGCS1, CDCA5, SHROOM1, SPECC1L, KAT5, ARHGEF12, ADIPOR1, FASN, MRPL49, TMEM132A, SUGCT, FDFT1, NNT, MTA2, SMOX, LITAF, CCDC137, CCT2, NGRN, RNASEH2C, CAPN1, PDGFB, PPARG, ABCA1, MAP4K2, BBS1, ZNRF3, HSPA4, AFF4, ATP11B, NCF2, UQCRQ, TMEM258, USP7, SREBF2, FST, VPS37C, UBXN1, SLC25A10, BCL11A, BANF1, FAM89B, CDC42SE2, INSIG1, KREMEN1, RSL1D1, SLC16A3, CREBL2, HNRNPUL2, DAGLA, POLA2, P4HB, EHD1, RAPGEF6, TIMP3, IRF1, SREBF1, FIBP, RMI2, B3GAT3, CST6, NDUFS4, C11orf68, MKRN2, PPP2R5B, ETV6, CFL1, CHCHD4, ARL2, SKP1, PPP6R2, ZC3H7A, RELA, ALG12, CIB1, MANSC1, TMEM43, HGS, SF3B2, TEAD1, GSPT1, LGR5, MAP3K1, XBP1, IL6ST, PITPNB, PRKCB, PAIP1, FADS2, SAC3D1, AP3S2, CYP27A1, FADS3, MT2A, EDNRA, PELO, ITGA2, DENND6B, UNC45A, P4HA2, CRELD2, WNT10A, ITGA1, CTSF, FAU, EMID1, MOCS2, VPS51, PIM3, QPCT, ROM1, ATP6V0E2, BEST1

Column: 41431_2023_1326_MOESM8_ESM.xlsx-Sheet1-Unnamed_15
Genes (168): INSIG1, SLC22A5, ABCA1, KAT5, CREBL2, WNT10A, RAPGEF6, ATP6V0E2, CDC42SE2, GPX8, QPCT, TIMP4, CNOT2, SYVN1, FAM89B, CCS, SHROOM1, VGLL4, SETD9, FIBP, FADS2, RELA, CAPN1, FTH1, MANSC1, NFIL3, MRPL12, CD7, GANAB, HSPA4, DENND6B, CIITA, FASN, MEN1, OVOL1, EMP2, SELENOO, ALG12, LITAF, SIPA1, MAP3K1, PITPNB, SQLE, TUT1, ITGA2, ITGA1, CLEC16A, EML3, B3GAT3, MRPL49, PRR4, PDLIM4, SLC16A3, CHKB, ZNRF3, C11orf68, CRELD2, PPP1R27, IDH2, TSEN2, PELO, TMEM258, SREBF2, CYBC1, EFEMP2, PACS1, CDCA5, SEMA4B, SOX9, ASPSCR1, HMGCS1, BANF1, CIB1, ARL2, FDFT1, XBP1, DRAP1, RAC3, OGFOD3, IQGAP1, RAB3IP, RSL1D1, EHD1, P4HB, USP7, DUS1L, ALDOC, RTCB, LGR5, CYP27A1, FEN1, HEBP1, PPARG, GPS1, LTBP3, GSPT1, CHCHD4, H1-5, NNT, ZBED4, MKRN2, SNN, FADS1, ATG7, EPRS1, MUS81, UBXN1, SNX15, CARHSP1, MAP3K11, ARPC5, NUDT7, SF1, TIMP3, RAD50, SLC22A4, SPECC1L, PPP6R2, PRKCB, PDK2, SKP1, NDUFS4, EDNRA, SAC3D1, YWHAH, P4HA2, FST, TSEN34, ZCCHC10, IL6ST, TRABD, CDKN1B, RMI2, SF3B2, AFF4, BRD1, SLC25A10, ALYREF, CYB5R1, FAR1, INCENP, IRF1, PARVB, KIF3A, TM7SF2, SREBF1, CFL1, FADS3, ANPEP, BCL11A, ABCG1, SART1, CDC42EP2, SCYL1, ATP11B, CD164, SOCS1, SECTM1, RAF1, MAP4K2, HMGXB4, CCT2, PPP2R5B, HGS, BEST1, SYN2, MT2A, ZDHHC24

Column: 41431_2023_1326_MOESM8_ESM.xlsx-Sheet1-Unnamed_16
Genes (152): MRPL49, FDFT1, SEMA4B, P4HA2, GANAB, TIMP3, RAD50, ZNRF3, CYP27A1, ARL16, TSPAN8, SMOX, SECTM1, MANSC1, DRAP1, PCYT2, SREBF1, GALNT18, SAC3D1, CRTC3, ARHGEF12, SLC25A10, PPARG, LGR5, PEX11A, PDGFB, ATG7, C11orf68, CIB1, MEN1, ETV6, CFL1, TOM1, GPX8, SQLE, EMID1, KAT5, ANAPC11, OVOL1, P4HB, SLC22A5, PAIP1, CNOT2, CSKMT, BANF1, PACS1, SKP1, TM7SF2, NUBP1, ATP6V0E2, SREBF2, KIF3A, FBXO7, MOCS2, CD69, ANPEP, SOX9, AFF4, PDK2, AP5B1, UBXN1, MAP4K2, NFIL3, SLC22A4, RSL1D1, MYRF, INSIG1, CREBL2, BAD, ALYREF, MAP3K1, VPS51, IQGAP1, FTH1, CLEC16A, ZBED4, MUS81, YWHAH, CHKB, POLA2, RAPGEF6, LITAF, CCS, HDAC10, DUS1L, HMGCS1, EDNRA, LTBP3, FIBP, SCYL1, CD7, MAP3K11, RAF1, EFEMP2, FASN, ITGA2, BCL11A, FADS3, TSEN34, IRF1, FADS2, GSPT1, SPECC1L, CHCHD4, ZFPL1, VGLL4, EIF1AD, FST, TMEM183A, HNRNPUL2, FADS1, SYVN1, CIITA, APOLD1, PPP2R5B, RNASEH2C, PPP6R2, SIPA1, AP3S2, CDKN1B, NUDT7, TMEM43, OXLD1, ABCA1, CDC42EP2, UQCRQ, IL6ST, QPCT, CD164, DUSP16, INCENP, HSPA4, RAC3, CDCA5, SLC16A3, ZDHHC24, XBP1, RELA, RGL1, ABCG1, EMP2, ITGA1, PRKCB, SOCS1, NNT, NARF, DPF2, RMI2, ATP11B, CCT2, FAM89B, SNX15

Column: 41431_2023_1326_MOESM8_ESM.xlsx-Sheet1-Unnamed_17
Genes (135): EHD1, TMEM258, SKP1, IQGAP1, MRPL12, PLK2, IL6ST, HSPA4, IRF1, PTPRB, SLC35A5, CD69, RAC3, SOX9, CLEC2B, PDLIM4, ARHGEF12, KREMEN1, DUSP16, SAC3D1, FDFT1, CIB1, QPCT, UBXN1, CIITA, SLC25A10, SREBF1, TM7SF2, ZBED4, OTUB1, SNN, P4HB, EMP2, CRELD2, ALYREF, FADS3, PITPNB, KIF3A, SF1, TIMP3, SETD9, ARL15, CDKN1B, RAB3IL1, CAPN1, PDK2, CLEC16A, PDGFB, PARVB, SOCS1, INSIG1, AFF4, ANPEP, SLC5A1, RCCD1, TMEM43, CARHSP1, TOM1, SIPA1, CD164, P4HA2, SMOX, PPP6R2, LITAF, MAP4K2, MUS81, CDC42SE2, PPP2R5B, UNC45A, MT2A, ITGA2, TSEN15, BAD, DPF2, NNT, C11orf68, RSL1D1, PPFIA4, BBS1, CYP27A1, FST, WNT10A, OVOL1, PACS1, FBXO7, NUBP1, ATP6V0E2, NUDT7, NDUFS4, MOCS2, FADS1, BCL11A, CDCA5, SECTM1, CREBL2, ARL2, SQLE, TIMP4, ATP11B, RAB3IP, BANF1, SLC22A4, DCXR, NOTUM, CFL1, CSNK1D, MAP3K11, LRRC45, CCT2, FAM89B, BRD1, SYVN1, PPARG, NFIL3, ATG7, CCS, PCYT2, CYBC1, PRKCB, LTBP3, YWHAH, NARF, DENND6B, SLC16A3, ABCG1, RELA, KAT5, XBP1, POLA2, APOLD1, ITGA1, GSPT1, SREBF2, EDNRA, USP7

Column: 41431_2023_1326_MOESM8_ESM.xlsx-Sheet1-Unnamed_18
Genes (126): CCT2, CLEC16A, SART1, EFEMP2, RAB3IP, NAALADL1, HGS, SLC22A4, GSPT1, LTBP3, PDK2, NUBP1, SQLE, FBXO7, ATG7, PCYT2, DPF2, FDFT1, DUS1L, ARL2, IDH2, PRR4, CHKB, ASPSCR1, PDLIM4, P4HB, FST, ZNRF3, PDGFB, CTSF, SYVN1, YWHAH, SREBF1, SNX15, ARL15, SPECC1L, FRMD8, MRPL12, C1orf21, RELA, CDCA5, SKP1, PLK2, ZC3H7A, TIMP3, CDKN1B, QPCT, KIF3A, ARHGEF12, GANAB, INSIG1, KREMEN1, CIB1, HEBP1, FASN, TIMP4, CST6, TMEM43, ATP11B, EMP2, DRAP1, FMOD, POLA2, CFL1, ANPEP, ITGA1, MAP3K11, SOX9, PEX11A, CD69, RAD50, BAD, ZCCHC10, HMGXB4, H1-5, PACS1, SLC25A10, PPARG, USP7, CAPN1, CIITA, FADS3, NFIL3, ABCA1, TOM1, HMGCS1, IL6ST, ITGA2, PRKCB, XBP1, RFNG, KAT5, EMID1, OGFOD3, RMI2, ALDOC, ZDHHC24, SNN, ABCG1, TM7SF2, METTL22, CCS, MEN1, HDDC3, OXLD1, SREBF2, HDAC10, MUS81, CYP27A1, NOTUM, CNOT2, SOCS1, SIPA1, SCYL1, RSL1D1, LITAF, HSPA4, APOLD1, WNT10A, PPP6R2, RAC3, IQGAP1, PITPNB, ZFPL1, BEST1, CSNK1D

Column: 41431_2023_1326_MOESM8_ESM.xlsx-Sheet1-Unnamed_19
Genes (121): PARVB, BCL11A, SYVN1, HMGCS1, SLC25A45, TXNDC11, RTCB, CTSF, SOX9, RNASEH2C, EEF1G, EDNRA, ALDOC, CSNK1D, FTH1, OVOL1, PTPRB, CREBL2, ABCA1, SOCS1, FDFT1, SYN2, SREBF2, DENND6B, IL6ST, UBXN1, MT2A, PRKCB, ANAPC11, IRF1, NNT, SF3B2, MRPL12, DRAP1, CDKN1B, P4HB, UQCRQ, TM7SF2, CDC42EP2, MAP4K2, RCCD1, ATP11B, ARHGEF12, RELA, NUDT7, LRRC45, PDK2, NFIL3, CNOT2, RAD50, KAT5, PDLIM4, BBS1, ITGA1, SEMA4B, CYP27A1, LTBP3, CIB1, TOM1, PPARG, CRTC3, VGLL4, CCDC137, TSEN2, DPF2, SLC29A2, DCXR, XBP1, INSIG1, ASPSCR1, CLEC16A, ATG7, MUS81, MAP3K11, SLC22A4, CIITA, FBXO7, RSL1D1, HGS, FIBP, ZNRD2, SREBF1, TMEM186, DUSP16, RFNG, IDH2, SPECC1L, HDAC10, RNF2, CFL1, SQLE, YWHAH, PELO, SMOX, CD164, KREMEN1, MAP3K1, CCT2, H1-5, NARF, TLCD5, PPP6R2, CCS, DUS1L, TIMP3, CDC42SE2, QPCT, NUBP1, CLEC2B, VPS51, SLC22A5, IQGAP1, HSPA4, CHKB, LITAF, FASN, KIF3A, SLC25A10, CDCA5, ARL15, PPP1R15B

Column: 41431_2023_1326_MOESM8_ESM.xlsx-Sheet1-Unnamed_20
Genes (109): ZNRD2, ZFPL1, SCYL1, OVOL1, IL6ST, RAPGEF6, TSPAN8, BANF1, ABCG1, KREMEN1, KAT5, ATP11B, SELENOO, ZDHHC24, TTC28, IQGAP1, SOCS1, PDGFB, TIMP3, RNASEH2C, SLC35A5, QPCT, PPP1R27, CDC42SE2, CRTC3, ATG7, CLEC16A, GPX8, DENND6B, TXNDC11, PPARG, HMGCS1, CHKB, CYP27A1, FST, PACS1, PIM3, PLK2, CSNK1D, SKP1, HSPA4, EFEMP2, ETV6, NFASC, DRAP1, DUS1L, ZNF710, LRRC45, NGRN, KIF3A, PITPNB, ARHGEF12, SETD9, HAPSTR1, FDFT1, INCENP, CNOT2, ALYREF, GANAB, RFNG, PPP6R2, DCXR, IRF1, MEN1, MAP3K11, NFIL3, ABCA1, ITGA2, TIMP4, HGS, CARHSP1, SYN2, CDKN1B, USP7, ZC3H7A, SEMA4B, NUBP1, RAB3IP, PDK2, MAP3K1, CD164, CD7, DUSP16, SREBF1, FAM89B, PCYT2, CST6, ZNHIT2, PRKCB, UQCRQ, ATP6V0E2, SOX9, YWHAH, FIBP, BCL11A, FBXO7, SIPA1, CREBL2, INSIG1, PDLIM4, SMOX, NUDT7, SLC25A10, RGL1, RAC3, NOTUM, CIITA, PTPRB, ITGA1

Column: 41431_2023_1326_MOESM8_ESM.xlsx-Sheet1-Unnamed_21
Genes (105): EEF1G, SART1, P4HB, SKP1, RTCB, CD164, VPS51, SREBF1, SMOX, INSIG1, ZBED4, TIMP3, P4HA2, RAC3, SIPA1, MRPL49, OVOL1, ANPEP, VGLL4, SPECC1L, SREBF2, FST, CLEC16A, TSEN2, EFEMP2, IQGAP1, RAPGEF6, UBXN1, SLC25A10, CREBL2, TIMP4, ABCA1, YWHAH, CAPN1, TTC28, PAIP1, SF3B2, RMI2, CYP27A1, AP3S2, IL6ST, TM7SF2, HGS, ALYREF, TSPAN8, RSL1D1, LGR5, DUSP16, SCD, CNOT2, TMEM43, SLC29A2, USP7, CIB1, NARF, GSPT1, RAF1, SQLE, FBXO7, PDGFB, ITGA2, SOX9, SLC35A5, PPP1R27, DCXR, LITAF, SNN, CSNK1D, ATP6V0E2, MAP3K1, SLC22A4, MT2A, MRPL12, DENND6B, ATP11B, CCT2, NUBP1, PPARG, NDUFS4, KIF3A, OGFOD3, PDK2, PITPNB, UNC45A, DUS1L, C11orf68, CFL1, FASN, MUS81, NFIL3, EHBP1L1, HMGCS1, TSEN34, TAMM41, SOCS1, APOLD1, AFF4, HSPA4, CDKN1B, HDDC3, XBP1, BCL11A, PELO, CST6, ABCG1

Column: 41431_2023_1326_MOESM8_ESM.xlsx-Sheet1-Unnamed_22
Genes (96): ARL15, SLC16A3, YWHAH, PDLIM4, NGRN, ALDOC, SPECC1L, P4HB, NUDT7, CDC42SE2, RMI2, CLEC16A, MAP3K1, PLK2, IQGAP1, TSEN34, MEN1, ATP11B, HDAC10, DRAP1, LITAF, ITGA2, BCL11A, CIB1, RAPGEF6, TUT1, TSEN2, GSPT1, TM7SF2, HMGCS1, CFL1, MAP3K11, FDFT1, CCS, PDGFB, HGS, SYN2, CDKN1B, DCXR, KIF3A, SREBF1, SOCS1, PDK2, KREMEN1, SF3B2, RELA, ATP6V0E2, TSPAN8, PACS1, RCCD1, SYVN1, PITPNB, TIMP3, UQCRQ, LRRC45, SMOX, TTC28, SART1, SQLE, SREBF2, ABCG1, CNOT2, IRF1, RFNG, IL6ST, PCYT2, NDUFS4, FASN, NFIL3, PPARG, AP3S2, BBS1, CTSF, NUBP1, ZNRF3, KCNK7, AFF4, SKP1, CHKB, RAF1, FBXO7, ALYREF, RAB3IP, CSNK1D, SF1, RAD50, CCT2, PRKCB, XBP1, SOX9, ZBED4, IDH2, WNT10A, ATG7, ANAPC11, ABCA1

Column: 41431_2023_1326_MOESM8_ESM.xlsx-Sheet1-Unnamed_23
Genes (91): ATP6V0E2, ITGA1, SNN, SOX9, ABCA1, MTA2, CHKB, FASN, SREBF2, CD164, EMP2, HGS, SIPA1, DCXR, NFIL3, UNC45A, MUS81, RMI2, CNOT2, CYP27A1, LGR5, P4HB, HMGXB4, CSNK1D, GPS1, USP7, INSIG1, PPARG, IL6ST, ZNHIT2, TRABD, TXNDC11, FBXO7, SKP1, RFNG, ITGA2, PRKCB, CIB1, IQGAP1, UQCRQ, OGFOD3, SQLE, TIMP4, NUBP1, NDUFS4, ASPSCR1, PCYT2, CDKN1B, RAB3IP, YWHAH, HMGCS1, SEMA4B, ARHGEF12, RAPGEF6, SLC29A2, SREBF1, MAP3K11, XBP1, NOTUM, ATG7, MT2A, MKRN2, CCS, ZBED4, FDFT1, TM7SF2, ANAPC11, PDK2, CYBC1, PDGFB, TSEN2, TIMP3, AFF4, SOCS1, P4HA2, TTC28, ABCG1, QPCT, ZNF710, ETV6, MAP3K1, KIF3A, GSPT1, ZDHHC24, HSPA4, ZNRF3, SLC22A4, LTBP3, PLK2, NNT, CRTC3

Column: 41431_2023_1326_MOESM8_ESM.xlsx-Sheet1-Unnamed_24
Genes (88): FAM89B, ARL16, MKRN2, AFF4, FASN, ITGA2, SQLE, RAB3IP, PPARG, INSIG1, ARHGEF12, CLEC16A, LGR5, ALDOC, ZBED4, GPS1, PDLIM4, TMEM43, TIMP3, DCXR, YWHAH, FAU, CD7, FST, CTSF, MOCS2, ATG7, HDAC10, PDGFB, CIITA, RAF1, SYVN1, BANF1, SIPA1, KIF3A, CYP27A1, ANAPC11, IRF1, CSNK1D, PRKCB, PPP6R2, HDDC3, CHCHD4, ZNRF3, PEX11A, DUS1L, BCL11A, CLEC2B, PAIP1, SLC22A5, HMGCS1, PLK2, NFIL3, HSPA4, RSL1D1, FBXO7, USP7, ABCG1, EML3, SREBF1, ATP6V0E2, XBP1, SLC25A10, CNOT2, CYBC1, RMI2, AP3S2, P4HA2, SREBF2, PDK2, HMGXB4, RTCB, CARHSP1, IL6ST, PIM3, CIB1, PCYT2, EDNRA, SOCS1, EMP2, KAT5, SLC22A4, CDKN1B, IQGAP1, QPCT, ALG12, PELO, KREMEN1

Column: 41431_2023_1326_MOESM8_ESM.xlsx-Sheet1-Unnamed_25
Genes (82): SLC22A5, PDK2, PELO, MAP3K1, SREBF2, CHCHD4, KREMEN1, FDFT1, RAD50, PRKCB, TIMP3, SYVN1, ABCA1, IQGAP1, METTL22, DCXR, HMGCS1, GSPT1, SOX9, CRTC3, MKRN2, LITAF, QPCT, PPP6R2, FST, CDKN1B, AP3S2, IL6ST, SMOX, ROM1, ZNRF3, FASN, IRF1, RAC3, TTC28, RELA, ITGA2, CREBL2, PDGFB, NFIL3, DUS1L, CNOT2, CYP27A1, HSPA4, SREBF1, SLC5A1, NNT, SLC35A5, ANAPC11, PITPNB, SLC16A3, ZDHHC24, RMI2, CARHSP1, MAP3K11, SLC25A10, CIB1, NARF, H1-5, CCS, SKP1, RAPGEF6, RCCD1, MT2A, RAB3IP, SOCS1, FIBP, FBXO7, EMP2, RFNG, TIMP4, PPARG, CIITA, PIM3, ABCG1, SPECC1L, CHKB, RAF1, TOM1, INSIG1, P4HB, CSNK1D

Column: 41431_2023_1326_MOESM8_ESM.xlsx-Sheet1-Unnamed_26
Genes (88): MRPL49, CHCHD4, H1-5, SART1, SLC22A4, XBP1, SPECC1L, HSPA4, CD164, ABCA1, SEMA4B, CCDC57, SREBF1, AFF4, TAMM41, IQGAP1, SQLE, PARVB, SLC22A5, ITGA1, RAF1, HAPSTR1, BRD1, SECTM1, ATG7, OVOL1, INSIG1, SREBF2, PPP6R2, NDUFS4, MAP3K1, SOX9, FBXO7, LGR5, KAT5, NNT, KIF3A, CCDC137, PDGFB, YWHAH, USP7, IRF1, CYBC1, FASN, PCYT2, PPARG, MOCS2, CHKB, CDKN1B, FDFT1, P4HB, RMI2, OGFOD3, TTC28, CD7, SOCS1, TIMP3, SLC35A5, TIMP4, PRKCB, PLK2, NUDT7, FST, RAD50, CRTC3, P4HA2, PDK2, EMP2, CCT2, ATP11B, SKP1, METTL22, B3GAT3, LITAF, TMEM43, RAC3, HDAC10, KREMEN1, SETD9, ZBED4, CIB1, CSNK1D, RTCB, PPP1R27, NFIL3, BCL11A, HGS, PITPNB

Column: 41431_2023_1326_MOESM8_ESM.xlsx-Sheet1-Unnamed_27
Genes (74): CIB1, ALDOC, HDAC10, NNT, SETD9, TIMP4, INSIG1, SOCS1, ATP11B, CFL1, ABCA1, ATP6V0E2, UNC45A, SREBF2, FDFT1, RNASEH2C, SLC16A3, MOCS2, FBXO7, RAPGEF6, SREBF1, USP7, SOX9, UQCRQ, PLK2, AP3S2, ITGA1, TMEM186, CHKB, HMGCS1, EMP2, TXNDC11, YWHAH, NOTUM, SQLE, PIM3, SMOX, H1-5, SHROOM1, CD164, EMID1, ALYREF, GPS1, RTCB, ZNRF3, PDGFB, RAD50, AFF4, CYP27A1, PDK2, ARL16, CNOT2, CCDC57, ABCG1, NFIL3, PPARG, DCXR, P4HB, IL6ST, GANAB, PITPNB, CLEC16A, NUBP1, EIF1AD, NARF, TSEN2, SYN2, CAPN1, ALG12, PPP6R2, KIF3A, KREMEN1, XBP1, PRKCB

Column: 41431_2023_1326_MOESM8_ESM.xlsx-Sheet1-Unnamed_28
Genes (64): P4HB, PDK2, VGLL4, IDH2, MAP3K1, AP5B1, LITAF, NDUFS4, EMP2, CIB1, SLC16A3, PRKCB, CHKB, PIM3, TOM1, FBXO7, NFIL3, PCYT2, RAD50, ABCG1, SQLE, BRD1, CSKMT, HMGCS1, GPS1, IQGAP1, P4HA2, ANAPC11, SKP1, CYBC1, AFF4, CSNK1D, PLK2, PDGFB, HDAC10, ITGA2, PELO, GSPT1, SREBF2, ABCA1, CHCHD4, FASN, SREBF1, BANF1, NUBP1, TIMP3, DCXR, RAF1, ALYREF, SHROOM1, ATG7, HGS, PDLIM4, SOX9, MUS81, SLC22A4, POLA2, SMOX, INSIG1, CD164, ATP6V0E2, RTCB, HSPA4, QPCT

Column: 41431_2023_1326_MOESM8_ESM.xlsx-Sheet1-Unnamed_29
Genes (67): TIMP4, ALYREF, FST, DRAP1, NOTUM, PLK2, CLEC16A, PITPNB, PPP1R27, SOCS1, HMGCS1, ITGA1, HDAC10, ATP11B, MRPL12, RTCB, P4HB, CD164, PRKCB, CRTC3, QPCT, ATG7, INSIG1, AFF4, PPARG, ABCG1, GPX8, SOX9, GPS1, CDC42EP2, PDK2, XBP1, OVOL1, NUBP1, RFNG, HSPA4, NDUFS4, ALG12, CD7, CSNK1D, ASPSCR1, SKP1, ABCA1, NUDT7, ITGA2, CIB1, PIM3, RAPGEF6, H1-5, P4HA2, UBXN1, IQGAP1, ANAPC11, SLC16A3, IL6ST, PEX11A, SYN2, TIMP3, TTC28, PDGFB, PAIP1, ATP6V0E2, CHCHD4, SQLE, SREBF2, CCDC137, FDFT1

Column: 41431_2023_1326_MOESM8_ESM.xlsx-Sheet1-Unnamed_30
Genes (61): ASPSCR1, PDK2, ALYREF, HDAC10, LITAF, BRD1, FDFT1, SQLE, CD7, PRKCB, SKP1, IRF1, KIF3A, ZNRF3, XBP1, CYP27A1, HSPA4, SREBF2, P4HA2, CD164, RAC3, SOX9, ITGA2, CHKB, PACS1, NUBP1, RTCB, SMOX, RAF1, PCYT2, ATG7, PIM3, BCL11A, SUGCT, TMEM186, TSEN34, YWHAH, IL6ST, CFL1, IQGAP1, FBXO7, EMP2, CHCHD4, DPF2, HGS, ATP6V0E2, SECTM1, PLK2, HNRNPUL2, INSIG1, CSNK1D, SREBF1, PAIP1, TIMP4, PITPNB, TIMP3, ABCA1, ZCCHC10, MAP3K1, PELO, PPARG

Column: 41431_2023_1326_MOESM8_ESM.xlsx-Sheet1-Unnamed_31
Genes (55): IRF1, SREBF1, TOM1, MUS81, FDFT1, SHROOM1, AFF4, SYN2, GPS1, TSEN2, RAF1, HDAC10, NOTUM, MRPL12, UQCRQ, CSNK1D, MOCS2, ITGA2, HGS, TMEM43, BCL11A, SOCS1, ANAPC11, CD164, XBP1, HMGCS1, ZBED4, RMI2, TIMP4, OGFOD3, WNT10A, INSIG1, SLC29A2, SQLE, KIF3A, GSPT1, TIMP3, ABCA1, ATG7, ATP6V0E2, USP7, P4HB, KREMEN1, SECTM1, EDNRA, FBXO7, SOX9, NFIL3, SLC22A5, SLC25A45, NNT, PLK2, SKP1, PDGFB, ABCG1

Column: 41431_2023_1326_MOESM8_ESM.xlsx-Sheet1-Unnamed_32
Genes (47): CSNK1D, SKP1, NDUFS4, PLK2, ITGA1, PPP1R27, GSPT1, CYBC1, FRMD8, PDGFB, ATG7, ATP11B, PRKCB, ABCG1, LITAF, EFEMP2, CDC42SE2, CCS, SQLE, XBP1, PPARG, RFNG, HEXD, P4HA2, TOM1, HMGXB4, RAF1, SREBF2, RTCB, RAD50, SLC22A4, AFF4, CHCHD4, PITPNB, NOTUM, CRELD2, SHROOM1, HGS, HDAC10, OGFOD3, ABCA1, WNT10A, RAC3, BCL11A, NFIL3, TIMP3, PELO

Column: 41431_2023_1326_MOESM8_ESM.xlsx-Sheet1-Unnamed_33
Genes (42): SREBF1, WNT10A, TRABD, ABCA1, GPX8, HMGXB4, FIBP, AFF4, FASN, HMGCS1, H1-5, CLEC2B, CYBC1, FBXO7, PELO, PPARG, CSNK1D, ITGA2, SREBF2, PDGFB, ABCG1, XBP1, TMEM43, SLC22A5, PARVB, ATP11B, GPS1, PRKCB, P4HA2, RAF1, IRF1, PITPNB, SKP1, YWHAH, ATP6V0E2, BRD1, ALYREF, INSIG1, MT2A, RAD50, HEXD, SLC35A5

Column: 41431_2023_1326_MOESM8_ESM.xlsx-Sheet1-Unnamed_34
Genes (40): YWHAH, SKP1, GPX8, ASPSCR1, CSNK1D, HSPA4, ITGA2, FBXO7, NARF, XBP1, HDAC10, RAD50, HMGXB4, IL6ST, SLC35A5, CYBC1, MOCS2, PITPNB, FDFT1, ATG7, TTC28, SREBF2, SOX9, RFNG, ARL15, C11orf68, CARHSP1, MAP3K1, TIMP3, SLC22A4, ABCG1, PPARG, INSIG1, RAF1, SECTM1, VGLL4, HMGCS1, BRD1, SREBF1, PIM3

Column: 41431_2023_1326_MOESM8_ESM.xlsx-Sheet1-Unnamed_35
Genes (33): HMGCS1, ATG7, H1-5, IL6ST, ABCA1, SQLE, ZNRF3, NARF, HMGXB4, P4HA2, ALG12, ITGA2, SYN2, SLC22A5, CSNK1D, PPARG, XBP1, TSEN2, EDNRA, SCYL1, KIF3A, MAP3K1, RAPGEF6, SECTM1, DRAP1, WNT10A, LITAF, PDGFB, BRD1, SOX9, ANAPC11, PLK2, KREMEN1

Column: 41431_2023_1326_MOESM8_ESM.xlsx-Sheet1-Unnamed_36
Genes (35): RFNG, YWHAH, HMGCS1, PAIP1, PPARG, ABCA1, CHCHD4, UQCRQ, ATP11B, TOM1, RAD50, TMEM43, PLK2, CSNK1D, PDLIM4, FBXO7, TIMP3, IRF1, SKP1, EMID1, SART1, SYN2, NDUFS4, MAP3K1, NNT, SLC22A4, KREMEN1, RAF1, ITGA2, ATG7, ABCG1, HSPA4, SREBF2, LTBP3, MT2A

Column: 41431_2023_1326_MOESM8_ESM.xlsx-Sheet1-Unnamed_37
Genes (29): SPECC1L, FST, ABCA1, PELO, RAF1, GPX8, PDGFB, PPARG, SLC22A4, FBXO7, ATP6V0E2, SLC35A5, P4HA2, NNT, EDNRA, PITPNB, UQCRQ, PDLIM4, SREBF2, RTCB, SECTM1, TIMP3, IL6ST, SQLE, SLC22A5, PLK2, PDK2, ITGA1, EIF1AD

Column: 41431_2023_1326_MOESM8_ESM.xlsx-Sheet1-Unnamed_38
Genes (28): TIMP3, PDLIM4, PDGFB, P4HA2, RAD50, HMGXB4, SMOX, ATG7, RAF1, BANF1, CD164, NDUFS4, INSIG1, IRF1, NNT, CHCHD4, SREBF2, ITGA2, ZNRD2, FST, TTC28, SKP1, EMID1, TOM1, SLC22A5, SECTM1, ATP11B, EDNRA

Column: 41431_2023_1326_MOESM8_ESM.xlsx-Sheet1-Unnamed_39
Genes (25): INSIG1, SLC22A4, DENND6B, TIMP4, ATG7, ITGA1, RAD50, SREBF2, TOM1, HMGXB4, IL6ST, FAM89B, FBXO7, PPARG, SKP1, ATP6V0E2, PDGFB, CST6, KIF3A, ABCA1, SLC22A5, PAIP1, PLK2, EMID1, NNT

Column: 41431_2023_1326_MOESM8_ESM.xlsx-Sheet1-Unnamed_40
Genes (22): SKP1, ARL15, SREBF2, INSIG1, RAD50, ALG12, PAIP1, CHCHD4, FDFT1, HMGXB4, HSPA4, SF3B2, PDGFB, RAPGEF6, ABCA1, MAP3K1, RAF1, EHBP1L1, KIF3A, NDUFS4, ITGA2, TIMP4

Column: 41431_2023_1326_MOESM8_ESM.xlsx-Sheet1-Unnamed_41
Genes (23): IL6ST, RAF1, RAPGEF6, SKP1, HSPA4, FDFT1, CRELD2, KCNK7, MAP3K1, ATG7, PELO, TOM1, SQLE, PACS1, PPARG, SETD9, NFIL3, CDC42SE2, INSIG1, IRF1, ALG12, PIM3, ABCA1

Column: 41431_2023_1326_MOESM8_ESM.xlsx-Sheet1-Unnamed_42
Genes (17): MAP3K1, TMEM43, HMGCS1, SQLE, RAF1, KIF3A, ATP6V0E2, ABCA1, H1-5, SLC22A5, PELO, MAP3K11, PDGFB, FST, PLK2, ATG7, SEMA4B

Column: 41431_2023_1326_MOESM8_ESM.xlsx-Sheet1-Unnamed_43
Genes (18): ZCCHC10, ITGA2, CDC42SE2, IRF1, INSIG1, SIPA1, RAPGEF6, RAD50, TMEM43, SKP1, PPARG, ATP11B, HSPA4, PLK2, HMGCS1, BCL11A, SREBF2, PELO

Column: 41431_2023_1326_MOESM8_ESM.xlsx-Sheet1-Unnamed_44
Genes (16): SLC35A5, ITGA2, HSPA4, RAD50, H1-5, ABCA1, RAF1, BRD1, IRF1, WNT10A, IL6ST, GPX8, SKP1, INSIG1, RELA, NFIL3

Column: 41431_2023_1326_MOESM8_ESM.xlsx-Sheet1-Unnamed_45
Genes (13): P4HA2, SKP1, VGLL4, MAP3K1, INSIG1, ITGA1, SPECC1L, ATP11B, KAT5, ABCA1, RAD50, ATP6V0E2, H1-5

Column: 41431_2023_1326_MOESM8_ESM.xlsx-Sheet1-Unnamed_46
Genes (9): RNASEH2C, FST, ABCA1, CD164, KIF3A, HSPA4, INSIG1, BRD1, EDNRA

Column: 41431_2023_1326_MOESM8_ESM.xlsx-Sheet1-Unnamed_47
Genes (6): AP5B1, FDFT1, ZBED4, PLK2, SKP1, ITGA1

Column: 41431_2023_1326_MOESM8_ESM.xlsx-Sheet1-Unnamed_48
Genes (5): OVOL1, INSIG1, IL6ST, SQLE, ALG12

Column: 41431_2023_1326_MOESM10_ESM.xlsx-Sheet1-Unnamed_3; 41431_2023_1326_MOESM10_ESM.xlsx-Sheet1-Unnamed_4
Genes (19): LGR5, C22orf31, RNASEH2C, OVOL1, FASN, FADS2, CDC42BPG, FEN1, AP5B1, MYRF, KREMEN1, FADS3, ZNRF3, SLC16A3, TMEM258, TSPAN8, FADS1, KAT5, CCDC57
